Gene lists read by software from the paper's tables and supplementary files (Rummagene). Names were converted to human gene symbols, whatever the organism studied; row order is not kept.

Genes (18): HDAC7, SIRT4, HDAC2, HDAC8, HDAC3, SIRT1, HDAC5, SIRT2, SIRT6, SIRT3, HDAC10, HDAC4, HDAC11, SIRT5, SIRT7, HDAC9, HDAC6, HDAC1
Column: ijms-20-01291.nxml--The_Cancer_Genome_Atlas_TCGA_Bladder_Cancer
Caption: from 0.2-2.4%, with SIRT1, HDAC9 and HDAC6 presenting the highest measured values among all (**Table 1**)  Collection of mutations detected in the 18 HDAC family members, using a cohort of 412 patients being affected by bladder cancer (MIBC). All data were provided by the TCGA consortium [28,47]Family MemberHDAC1HDAC2HDAC3HDAC8HDAC4HDAC5HDAC7HDAC9HDAC6HDAC10HDAC11SIRT1SIRT2SIRT3SIRT4SIRT5SIRT6SIRT7

Paper: PMC6471041
